Source: Rummagene, which extracts columns of genes from supplementary tables. Genes are given as human symbols even where the study used another organism, and not in the table's order.

Genes (6): SFRP5 PRICKLE1 NKD1 EZH2 AXIN2 PPP2R2B
Column: mmc1.docx-1-Gene; mmc1.docx-1-Primer
Caption: Supplementary material

Genes (9): PRICKLE1 CCND1 NKD1 SFRP5 AXIN2 AR PPP2R2B EZH2 EGFR
Column: mmc1.docx-2-Gene; mmc1.docx-2-Primer
Caption: Supplementary material

Paper: PMC6156715
